Source: Rummagene, which extracts columns of genes from supplementary tables. Genes are given as human symbols even where the study used another organism, and not in the table's order.

Genes (192): SLC37A4, TMEM97, CALR, P4HA1, AURKA, SYTL2, PSME3, CFP, SORD, G6PD, HMGCS1, TRIB3, PSAT1, SQSTM1, ATP6V1D, SRD5A1, HSP90B1, PPIA, MTHFD2L, GCLC, ADD3, USO1, VLDLR, ATP2A2, PSMA3, SERP1, SLC6A6, FADS1, RRM2, PSMB5, CYB5B, CCT6A, PFKL, STIP1, FADS2, PSMC6, PSMC4, TPI1, PDK1, RAB1A, GAPDH, UFM1, DDX39A, GBE1, EBP, HK2, POLR3G, ETF1, BHLHE40, SKAP2, SSR1, BCAT1, FGL2, HSPD1, PSPH, NHERF1, BTG2, SCD, CDC25A, EGLN3, UNG, ELOVL6, GLRX, PIK3R3, PPP1R15A, STARD4, EPRS1, PGK1, ACSL3, GTF2H1, IDH1, QDPR, RPN1, ERO1A, AK4, SEC11A, RRP9, CCNF, NAMPT, YKT6, TUBA4A, TBK1, HPRT1, IGFBP5, M6PR, CACYBP, SLC1A4, ACTR2, LDLR, ACLY, PSMA4, TFRC, GOT1, DAPP1, MTHFD2, EIF2S2, ADIPOR2, HSPA5, UCHL5, SLC2A3, RPA1, CD9, CTH, PSMC2, INSIG1, PLOD2, SLC1A5, CTSC, PSMD13, IDI1, HSPE1, ITGB2, GMPS, DHCR7, IFRD1, SERPINH1, NUP205, NUFIP1, GGA2, SLC7A5, ME1, GPI, PLK1, HSPA9, MCM2, UBE2D3, RIT1, NFIL3, NMT1, ACTR3, CXCR4, SC5D, HMGCR, TES, SLA, BUB1, LGMN, TUBG1, CANX, SDF2L1, MCM4, GSK3B, RDH11, CDKN1A, GSR, PSMG1, STC1, PNO1, TOMM40, LTA4H, FDXR, COPS5, ELOVL5, EEF1E1, TM7SF2, PGM1, IMMT, CORO1A, TCEA1, TXNRD1, PNP, MLLT11, HSPA4, PRDX1, SLC7A11, PSMD14, ACACA, NFKBIB, NUPR1, DDIT4, ENO1, PITPNB, ARPC5L, GLA, DHCR24, EDEM1, SQLE, CCNG1, WARS1, NIBAN1, PPA1, SHMT2, ABCF2, MAP2K3, NFYC, PHGDH, PDAP1, HMBS, ATP5MC1, PSMD12, SLC2A1, DHFR
Column: CAS-111-4154-s002.xlsx-HALLMARK_GLYCOLYSIS-PROBE; CAS-111-4154-s002.xlsx-HALLMARK_MTORC1_SIGNALING-PROBE
Caption: cases and adjacent normal lung tissues (12 cases) from patients with postoperative recurrence (Table **S1**)  Doc S1  Click here for additional data file

Genes (158): CASP9, DAP3, CFLAR, BCL2L2, EBP, TIMP3, RHOB, SATB1, TGFBR3, F2R, ERBB2, GADD45B, CCND2, CASP6, PRF1, CLU, TXNIP, IL1B, IL18, MGMT, NEDD9, CD38, ETF1, SC5D, LEF1, BRCA1, BCL2L10, CASP7, BCL2L1, TNF, GSTM1, CD44, BTG3, BAX, BMP2, WEE1, SOD1, IRF1, PDCD4, CYLD, IL6, GCH1, ANKH, GSN, KRT18, PTK2, TNFSF10, HSPB1, HMGB2, PLCB2, JUN, PAK1, IGFBP6, DNM1L, DAP, RHOT2, GPX4, TIMP1, RETSAT, DNAJC3, SMAD7, CAV1, CASP8, ROCK1, ISG20, ADD1, RELA, FDXR, TGFB2, PPT1, IFNGR1, CD14, GUCY2D, ERBB3, EREG, CDKN1B, DPYD, APP, CASP2, SLC20A1, LMNA, CTNNB1, AIFM3, BCL2L11, CDC25B, HGF, ENO2, BTG2, BMF, SAT1, CDK2, AVPR1A, RARA, TAP1, SQSTM1, RNASEL, EMP1, GNA15, HMOX1, TSPO, SPTAN1, TOP2A, IL1A, PEA15, LUM, MMP2, PSEN1, DNAJA1, ANXA1, TIMP2, PDGFRB, TNFRSF12A, GSR, CTH, ATF3, CREBBP, PMAIP1, CASP1, IGF2R, FAS, PPP3R1, MCL1, BNIP3L, DCN, BGN, PSEN2, H1-0, EGR3, CCNA1, IER3, SOD2, F2, DFFA, PPP2R5B, LGALS3, CDKN1A, CD69, BID, NEFH, FASLG, CCND1, GPX3, BIRC3, PLAT, BCL10, CASP3, XIAP, PLPPR4, FEZ1, GADD45A, MADD, BCAP31, IFNB1, BIK, CASP4, IFITM3, CD2, GPX1
Column: CAS-111-4154-s002.xlsx-HALLMARK_APOPTOSIS-PROBE
Caption: cases and adjacent normal lung tissues (12 cases) from patients with postoperative recurrence (Table **S1**)  Doc S1  Click here for additional data file

Genes (196): HNF4A, FCER1G, RAF1, GCA, CSRP1, CD46, GZMB, USP8, DOCK9, ACTN2, SRC, C2, CCL5, F8, CTSC, KLKB1, BRPF3, TMPRSS6, C4BPB, LGMN, PIM1, LCK, ZFPM2, CTSB, SERPINE1, DYRK2, MAFF, COL4A2, F3, PRCP, MMP13, RNF4, XPNPEP1, PFN1, PLSCR1, C1QA, LAP3, DUSP5, GNB4, FDX1, WAS, SH2B3, CP, GZMK, SCG3, IRF7, KCNIP2, GRB2, GNB2, SERPING1, PCLO, CD40LG, EHD1, LYN, KIF2A, L3MBTL4, ADRA2B, CXCL1, CA2, PSEN1, USP16, CTSH, CFB, S100A12, PRSS3, PIK3CG, MMP14, PLAT, APOA4, HSPA5, CD36, CFH, USP15, PREP, FCN1, F7, SERPINB2, CALM1, CTSS, CALM3, C3, ITGAM, FN1, ANG, CASP3, CBLB, DOCK4, OLR1, C1S, MMP15, MMP12, IL6, PHEX, CASP10, CEBPB, RABIF, LCP2, GP1BA, KCNIP3, S100A9, TIMP2, PRKCD, SPOCK2, ATOX1, GP9, ANXA5, AKAP10, ADAM9, GNGT2, TIMP1, HSPA1A, F2, NOTCH4, PLG, RCE1, CD55, PLA2G7, LRP1, PLAUR, CD59, RBSN, DGKG, PLEK, CPM, CLU, GMFB, TFPI2, CASP7, F10, APOBEC3G, GNAI3, F5, FYN, PCSK9, GPD2, PRDM4, CPQ, CDA, PDP1, CTSD, USP14, PSMB9, MSRB1, JAK2, LIPA, CDK5R1, CASP5, PIK3CA, GZMA, CTSO, C9, GNG2, KLK1, DGKH, GATA3, LTF, APOC1, KYNU, APOBEC3F, HPCAL4, LAMP2, LGALS3, RHOG, SERPINA1, IRF2, DOCK10, SERPINC1, PRSS36, CR1, PDGFB, VCPIP1, PIK3R5, LTA4H, ITIH1, CASP9, ZEB1, PPP2CB, MMP8, TNFAIP3, CR2, CTSV, CASP4, GNAI2, STX4, ME1, RASGRP1, ERAP2, CTSL, CASP1, IRF1, C1QC, DPP4, DUSP6, PPP4C, PLA2G4A, C1R
Column: CAS-111-4154-s002.xlsx-HALLMARK_COMPLEMENT-PROBE
Caption: cases and adjacent normal lung tissues (12 cases) from patients with postoperative recurrence (Table **S1**)  Doc S1  Click here for additional data file

Genes (194): IL6, COL5A1, CDKN1A, MT1E, CSRP2, ANXA2, PAM, NCAN, DPYSL4, SRPX, BGN, BNIP3L, MT2A, PFKL, GAPDH, JUN, CP, PKP1, PDGFB, FOXO3, LXN, NR3C1, NAGK, PGM1, SLC37A4, JMJD6, ENO2, PDK1, HK1, SDC4, SLC2A1, P4HA2, SERPINE1, PPFIA4, ADORA2B, CHST3, RRAGD, B4GALNT2, TNFAIP3, AK4, BCAN, TGFBI, GPC1, NDRG1, NDST1, SCARB1, PKLR, INHA, F3, BTG1, AMPD3, NFIL3, PGF, EFNA1, PRKCA, ADM, ENO1, GAA, PIM1, VHL, GCK, GYS1, EDN2, B3GALT6, KLHL24, BHLHE40, PPARGC1A, SLC2A3, ATF3, BRS3, HMOX1, HS3ST1, EGFR, HOXB9, TMEM45A, PGM2, SDC2, PLAC8, DCN, UGP2, SLC6A6, IRS2, PFKP, ANKZF1, PCK1, CDKN1B, LOX, CAV1, NEDD4L, GRHPR, HACL2, PPP1R15A, GLRX, LARGE1, IDS, VLDLR, ANGPTL4, CCNG2, PRDX5, HDLBP, RORA, FOSL2, GPC3, FOS, GALK1, SDC3, IGFBP3, CASP6, PNRC1, HSPA5, FAM162A, STC2, NOCT, MYH9, VEGFA, ERRFI1, AKAP12, CITED2, HAS1, PGK1, RBPJ, DDIT4, SLC2A5, BCL2, KIF5A, PHKG1, S100A4, KDELR3, CAVIN3, MAFF, GPI, HEXA, ATP7A, GCNT2, TPBG, IER3, GPC4, ENO3, MXI1, EXT1, CAVIN1, WSB1, FBP1, CDKN1C, PFKFB3, ALDOC, ISG20, P4HA1, KDM3A, ALDOB, TPI1, PPP1R3C, STC1, TES, CCN1, LDHC, EFNA3, IGFBP1, TIPARP, ERO1A, MAP3K1, GBE1, PLAUR, HK2, TPD52, ETS1, PGAM2, TPST2, TGM2, CXCR4, DUSP1, LALBA, TGFB3, CCN5, DTNA, SLC25A1, SAP30, SELENBP1, CA12, XPNPEP1, SULT2B1, TKTL1, ZNF292, CCN2, GAPDHS, SIAH2, KLF6, ACKR3, ZFP36, PDK3, PLIN2, CHST2, PYGM, KLF7
Column: CAS-111-4154-s002.xlsx-HALLMARK_HYPOXIA-PROBE
Caption: cases and adjacent normal lung tissues (12 cases) from patients with postoperative recurrence (Table **S1**)  Doc S1  Click here for additional data file

Genes (136): GNG12, SERPINC1, F11, COMP, VWF, PLAT, CSRP1, MMP15, MBL2, DUSP14, SIRT2, PLG, RAPGEF3, APOC2, PROS1, CAPN2, USP11, OLR1, CAPN5, SH2B2, DUSP6, LGMN, MMP14, HTRA1, LTA4H, MSRB2, S100A1, PLEK, FBN1, PECAM1, MEP1A, ANG, TFPI2, CTSH, CFB, KLF7, CPB2, HPN, DPP4, A2M, PLAU, APOA1, P2RY1, ITGB3, CPN1, HRG, ISCU, KLKB1, LAMP2, CPQ, PF4, HNF4A, MMP3, C8A, CTSK, FYN, F9, PROC, ACOX2, SPARC, CFI, APOC1, PRSS23, CRIP2, MMP10, TIMP1, CTSV, ADAM9, CTSO, PDGFB, CFD, MMP9, WDR1, THBS1, CTSE, SERPING1, PREP, GDA, PEF1, RAC1, FN1, C8G, C3, F2, ARF4, F12, RGN, F2RL2, C9, C1QA, MMP2, LEFTY2, GNB2, MASP2, MMP11, MMP7, SERPINA1, C1R, F13B, GSN, FURIN, APOC3, C2, ITIH1, THBD, F10, KLK8, F8, ITGA2, CTSB, SERPINB2, FGG, FGA, CD9, SERPINE1, F3, LRP1, GP9, C8B, ANXA1, CFH, BMP1, MMP8, DCT, RABIF, TF, TMPRSS6, TIMP3, CASP9, C1S, CLU, MMP1, HMGCS2, MAFF, PROZ, GP1BA
Column: CAS-111-4154-s002.xlsx-HALLMARK_COAGULATION-PROBE
Caption: cases and adjacent normal lung tissues (12 cases) from patients with postoperative recurrence (Table **S1**)  Doc S1  Click here for additional data file

Paper: PMC7648026
